Paper: PMC10913733
Gene lists read by software from the paper's tables and supplementary files (Rummagene). Names were converted to human gene symbols, whatever the organism studied; row order is not kept.

Column: spectrum.02402-23.nxml-TABLE_2-Name
Genes (5): CMPK2, IFI6, IFIT5, MX1, OASL
